Source: Rummagene, which extracts columns of genes from supplementary tables. Genes are given as human symbols even where the study used another organism, and not in the table's order.

Genes (6): ACTC1, CITED2, GATA4, MYH6, TBX20, TLL1
Column: jcm-13-05323.nxml-Table_2-Participant

Paper: PMC11396428
